Source: Rummagene, which extracts columns of genes from supplementary tables. Genes are given as human symbols even where the study used another organism, and not in the table's order.

Genes (407): A2M, ABHD12B, ABLIM1, ACIN1, ACTB, ACTC1, ACTN1, ACTN4, ACTR2, ACTR3, ADAR, AHCY, ALB, ALDOA, ANXA2, ARG1, ARGLU1, ARHGEF2, ATAD3A, ATAD3B, ATP5F1A, ATP5F1B, ATP5PO, ATXN2L, AZGP1, BAG2, BAIAP2, BCLAF1, BLMH, BOP1, BRIX1, BUB3, C1QBP, CAD, CALD1, CAPRIN1, CAPZA1, CAPZB, CASP14, CAT, CCT4, CCT8, CDK11B, CDK9, CDSN, CFL1, CHD1, CHERP, CLTC, COL1A1, CORO1C, CPSF6, CPSF7, CSTA, CTNND1, CTSD, CTTN, DBN1, DCD, DDX1, DDX17, DDX18, DDX21, DDX39B, DDX3X, DDX42, DDX47, DDX5, DDX6, DEK, DHX15, DHX9, DKC1, DNTTIP2, DSC1, DSG1, DSG2, DSP, EBNA1BP2, EEF1A1, EEF2, EFHD2, EFTUD2, EIF2AK2, EIF4A1, EIF4A3, EIF4B, ELAVL1, ENO1, EPPK1, EWSR1, EZR, FABP5, FASN, FBLL1, FIP1L1, FLG, FLG2, FLII, FLNA, FLNB, FSCN1, FTSJ3, FUBP3, FUS, FXR2, G3BP1, G3BP2, GAPDH, GAR1, GARS1, GGCT, GNAS, GSN, GTPBP4, H1-0, H1-3, H2AC4, H2AX, H2AZ1, H2BC11, H2BC12, H3-7, H4C1, HBB, HEATR1, HNRNPA1, HNRNPA2B1, HNRNPA3, HNRNPAB, HNRNPC, HNRNPD, HNRNPDL, HNRNPF, HNRNPH1, HNRNPH3, HNRNPK, HNRNPL, HNRNPM, HNRNPR, HNRNPU, HP1BP3, HRNR, HSP90AA1, HSP90AB1, HSP90B1, HSPA1B, HSPA5, HSPA8, HSPA9, HSPD1, IDH1, IGF2BP2, IGF2BP3, ILF2, ILF3, ITPRID2, JUP, KHDRBS1, KPLCE, KPRP, KRT1, KRT10, KRT13, KRT14, KRT16, KRT17, KRT18, KRT19, KRT2, KRT5, KRT6A, KRT7, KRT77, KRT78, KRT8, KRT80, KRT9, LAD1, LDHB, LEMD2, LIMA1, LMNA, LMNB1, LMNB2, LRRFIP2, LSM12, LSM14A, MACROH2A1, MACROH2A2, MAGEB2, MATR3, MB, MCM3, MEPCE, MFAP1, MISP, MOV10, MPRIP, MRPL16, MYBBP1A, MYH10, MYH14, MYH6, MYH9, MYL12B, MYL3, MYL6, MYL6B, MYO1C, MYO1D, MYO6, NAA16, NAT10, NIFK, NIPSNAP1, NIPSNAP2, NOC2L, NOL11, NOLC1, NONO, NOP2, NOP56, NOP58, NPIPA2, NPM1, NT5E, NUCLEOLIN, NUDT21, NUFIP2, NUP155, P4HB, PABPC1, PABPC4, PARP1, PCBP1, PCBP3, PDIA3, PES1, PFN1, PHGDH, PIP, PKM, PKP2, PKP3, PLD1, PLEC, PLS1, PNN, POF1B, PPIA, PPP1R12A, PPP1R9B, PRDX1, PRDX2, PRKDC, PRM1, PRMT1, PRNP, PRPF40A, PTBP1, PUM3, PWP2, PZP, RACK1, RALY, RAN, RANBP2, RANGAP1, RAVER1, RBM14, RBM15, RBM28, RBMX, RCC1, RCC2, RNMT, RNPS1, RPL10, RPL10A, RPL13, RPL13A, RPL14, RPL15, RPL17, RPL18, RPL18A, RPL19, RPL22L1, RPL23, RPL27, RPL27A, RPL28, RPL29, RPL3, RPL30, RPL31, RPL35, RPL35A, RPL36, RPL4, RPL6, RPL7, RPL7A, RPL8, RPL9, RPLP0, RPLP2, RPS14, RPS15A, RPS16, RPS18, RPS19, RPS2, RPS20, RPS27, RPS27A, RPS3, RPS3A, RPS4X, RPS5, RPS6, RPS7, RPS8, RPSA, RRP9, RRS1, RSL1D1, RTCB, RTRAF, RUVBL1, S100A7, S100A8, S100A9, SAFB, SERBP1, SERPINB12, SERPINB3, SF1, SF3B1, SF3B2, SF3B3, SFN, SFPQ, SLC25A5, SLC39A7, SLIRP, SNRNP200, SNRPB, SNRPD2, SNRPD3, SNU13, SNW1, SPECC1L, SPRR1A, SPTAN1, SPTBN1, SRRM1, SRRM2, SRRT, SRSF1, SRSF3, SRSF4, SRSF7, SRSF8, SRSF9, SSBP1, SYNCRIP, TAF15, TBL3, TCOF1, TCP1, TGM3, THRAP3, TJP1, TKT, TMOD3, TMPO, TOP1, TPI1, TPM2, TPM3, TPM4, TRA2B, TSLIG3A, TUBA1A, TUBA1B, TUBB, TUBB4B, TUFM, TWF1, U2AF1, U2AF2, U2SURP, UGDH, UTP14A, WDR12, WDR36, XDH, XRCC5, XRN2, YBX1, YWHAE, YWHAZ, ZNF326, ZNF554, ZYX
Column: ADVS-9999-e78466-s002.xlsx-tmp-Description

Paper: PMC13723715
